Paper: PMC11961749
Gene lists read by software from the paper's tables and supplementary files (Rummagene). Names were converted to human gene symbols, whatever the organism studied; row order is not kept.

Column: 41419_2025_Article_7549.nxml-Table_1-Primer
Genes (7): SIRT7, TNF, IL6, KEAP1, NQO1, HMOX1, GAPDH

Column: 41419_2025_Article_7549.nxml-Table_2-Primer
Genes (8): HMOX1, GCLM, SIRT7, TP53, KEAP1, MAP1LC3A, NQO1, GAPDH
